Paper: PMC12206099
Gene lists read by software from the paper's tables and supplementary files (Rummagene). Names were converted to human gene symbols, whatever the organism studied; row order is not kept.

Column: table_s4_bbaf296.pdf-0-GBP2
Genes (19): ASS1 CCL14 CCL23 CD44 ICAM1 IFI35 IFNA7 IFNB1 IRF3 IRF9 ISG20 MEFV OAS1 PSMB8 SETD2 STAR STAT1 TLR3 TRIM56

Column: table_s4_bbaf296.pdf-0-UBE2K
Genes (20): B2M CCL15 CCL24 CD47 CIITA CNOT7 FLNB IFIT2 IFITM3 IFNA8 IRAK1 IRF4 IRF8 JAK1 NLRC5 OAS2 PTPN1 STAT1 STAT2 TLR4

Column: table_s4_bbaf296.pdf-0-HLA_E
Genes (21): BST2 CCL16 CCL2 CCL25 CD58 GAPDH IFIT1 IFITM2 IFNA10 IFNG IP6K2 IRF1 IRF5 MID1 MMP12 OAS3 PTPN2 RSAD2 STX4 TXK TYK2

Column: table_s4_bbaf296.pdf-0-HLA_F
Genes (20): CAMK2A CCL17 CCL3 CDC37 GBP1 IFIT3 IFNA14 IFNGR1 IRF2 IRF6 MRC1 MX1 PML PTPN6 STXBP1 SUMO1 TRIM6 WNT5A XAF1 XCL1

Column: table_s4_bbaf296.pdf-0-HLA_G
Genes (20): CAMK2B CCL18 CCL5 CITED1 CX3CL1 DCST1 GBP2 IFITM1 IFNA1 IFNA16 IFNGR2 IRF3 IRF7 MX2 NR1H2 PPARG PTPN11 SHFL STXBP2 USP18

Column: table_s4_bbaf296.pdf-1-CD14
Genes (22): AVPR2 CCR7 CD244 EOMES GPATCH3 HMGB1 HRAS IL12B IRF7 ISG15 LILRB1 LTA NLRC5 NR1H4 PPM1B PTPN22 STAT6 TICAM1 TLR3 TLR9 VTCN1 XRCC5
